Paper: PMC11460474
Gene lists read by software from the paper's tables and supplementary files (Rummagene). Names were converted to human gene symbols, whatever the organism studied; row order is not kept.

Column: mmc1.pdf-1-Marker
Genes (11): B3GAT1 CCR7 CD14 CD19 CD27 CD4 CD40LG CD69 CD8A IL2 LAMP1

Column: mmc1.pdf-2-Marker
Genes (13): B3GAT1 CCR7 CD14 CD19 CD27 CD28 CD4 CD40LG CD69 CD8A ICOS TIGIT TNFRSF4
